Paper: PMC9234173 (part 1 of 3)
Source: Rummagene, which extracts columns of genes from supplementary tables. Genes are given as human symbols even where the study used another organism, and not in the table's order.

Column: Table_2.xlsx-GeneList_etZHnF-Symbol
Caption: of IgAN and IBD. After eliminating duplicate genes, we finally obtained 1793 IRGs ( **Supplementary Table 2**)  Click here for additional data file
Genes (1375): ADRB1, ELN, RXFP2, SSTR5, SPP1, CCL3L3, ACVR2B, HLA-DOA, SSTR2, PSMD13, CHGB, TMSB15A, GALR2, HSPA8, OGFR, FSHB, APOH, CALR, TAFA3, LRP1, ILK, PAK6, NENF, SFTPA1, ADM, CD74, NCR1, VIPR2, CD19, MC1R, IGH, CLCF1, RIGI, CAMP, FAM3B, DEFB136, LEFTY2, PPARA, IL2RB, IL1B, OSTN, IGF1R, PRLR, SLIT1, HLA-DMA, BPIFB1, IL32, ESRRG, IL17RE, LGR5, LHCGR, PPBP, IL26, HLA-E, SLC40A1, CXCL10, GALP, KLRC1, KIR2DS1, CDC42, IGF2R, STAT3, TNFRSF18, RXFP3, GRP, FABP9, IRF3, HSPA2, FGF17, IL36A, DEFB135, LTBR, LTBP1, PAK3, RHOA, PML, TANK, TNFSF18, NFKBIZ, BTC, DEFB1, RNASE2, SDC3, DEFB110, IFNA8, ADRB2, KRAS, JAK1, TNFRSF8, ORM2, KCNH2, FGF13, LEP, CXCL16, PSMC6, NPR1, HLA-DOB, KIR2DS4, IL9, ACTA1, ROBO1, FGF20, DEFB126, NOX5, MR1, IL15RA, PPP3R2, IL12B, INHA, AHNAK, PSMD2, IL36RN, LCP2, PGLYRP1, MIA, ESR1, CXCR6, NPY, DEFB107A, LACRT, FGF11, TNFRSF10B, CRLF3, LCN8, DEFB103A, NR0B2, NR1D2, ERAP2, PIK3R5, SPAG11B, CD72, XCL2, DEFB106A, TNFRSF1A, CCL19, TSLP, HNF4G, NFKBIE, PF4, HLA-DRB3, TNFSF15, TAPBP, LCN6, OBP2B, UNC93B1, GUCA2A, ESM1, PIK3R2, TLR3, IFNAR1, IL21, ACVR1C, SH2D1A, S100B, PTAFR, FGF5, IKBKG, TRIM5, PSMD11, CCL20, CXCL6, PCSK2, PPP3CB, TNFSF13, GNRH2, ICAM1, PSMD4, CMTM3, CMTM8, PRLH, NR2E3, IL34, CD247, TNFRSF10D, CCRL2, NR1D1, CRH, GKN1, DEFB105B, TLR8, PTPN11, OASL, FLT4, MMP9, PMCH, TNFSF12, PROK1, EPO, LMBR1, FGA, NR1H2, PTK2, ANGPTL2, S100A16, SLURP1, FIGNL2, BPIFC, IL17C, CXCR2, DEFB105A, CCL15, IL17A, IFNA21, ICOS, ANGPTL3, CNTFR, CGB1, TCHHL1, GDF3, RLN3, MX1, CMKLR1, CXCL3, LAT, CSF2RA, FCGR2B, NDP, MAPT, SPAG11A, OPRD1, DEFB4A, R3HDML, SEMA3A, JUND, IL33R, INHBB, CTSL, MALT1, IAPP, ITGAL, CGB2, GCGR, AZU1, IL4R, DEFA3, ACKR3, PLCG2, RLN2, STAT1, CSF3R, NR2F6, CKLF, S1PR1, PROCR, DEFB115, NRG3, PDYN, PDGFB, SHC2, TIE1, S100G, SLC10A2, BPIFB4, PLXNB1, NPR3, MMP12, AVPR1A, SEMA5A, PSMD14, DEFA5, FGF1, DEFB121, MAP2K1, HSPA5, GDF15, MAPK14, ARG2, NOS2, NR2C2, PRKCQ, RAC2, PCSK1, FOS, TUBB3, DUOX2, UTS2, HMOX1, ACKR1, UBR1, CXCR1, CD320, CDH1, SDC1, DEFB125, ELAVL1, CMTM6, LCN1, NR2C1, CD3E, SEMA4G, CRHR1, TGFB2, RAET1E, RBP1, EDN1, S100A5, KIR3DL1, BMP10, PRTN3, FGF22, MSTN, IDO1, NOS1, PSMD8, CSK, CORT, GLP1R, CYSLTR1, FCN2, CASP3, ARTN, SEMA3D, PLXNB3, FCGR3A, CXCL12, RASGRP3, CRHR2, EDN2, FLT3LG, PSPN, NFAT5, PRDX2, ARAF, HNF4A, IFNK, GHRH, DEFB107B, CCL13, CCL17, HDAC1, PPY, SOCS1, APLN, IFNAR2, IFNW1, SH2D1B, DEFA1, BCL3, FABP5, TAFA1, IL17RA, SHC3, JAK2, SP1, TAFA2, TKFC, RNASE7, PTPRC, S100A2, OXTR, PLXNC1, GIPR, STC1, CXCL9, EREG, SEMG2, DLL4, SEMA3F, HSPA1B, MC4R, IL5RA, ZC3HAV1, TLR4, FGF12, CD8B, CHP1, SOCS3, THPO, SBDS, SEMA3B, IFIH1, LECT2, MSR1, TNFRSF11B, BLNK, CCL22, NFATC4, PPIA, SEPTIN7, ADIPOQ, ENG, HLA-DMB, CRP, UBXN1, PGF, GRN, CETP, PTGS2, NOD1, CD14, PIK3R3, EPOR, IL1A, ACKR2, GRK2, IFNL2, NTF4, MARCO, ERAP1, LTBP3, DEFB4B, TINAGL1, COLEC10, SRC, PLSCR1, GDF2, ACVR2A, CCL23, IFI30, BMP7, UCN2, GIP, NODAL, IL18R1, PNOC, PTGDR, TNFSF8, ELANE, IL36G, LEPR, DEFA6, ADIPOR1, SLPI, AKT2, GDF7, PLXNA1, IL13, TNFRSF11A, WFIKKN1, OSMR, AKT3, FABP2, IL17F, CACYBP, LYZ, CXCR4, GHRHR, EIF2AK2, RELA, NFKBIA, IFNLR1, CXCL1, CXCL2, CXCL8, IFNA10, IFNA17, FGR, PDGFRB, IL16, ECD, NR6A1, IL36B, GDF9, UMODL1, APLNR, CRLF1, CRABP2, TGFBR3, NCK2, IL4, TMSB4X, GRB2, THRA, CCL14, SECTM1, PLXNA2, NFKBIB, PF4V1, PRKCB, NEDD4, HDGFL3, CRIPTO, CALCRL, GDF11, AGTR2, CCL5, IL2RG, FGF19, TACR1, KIR2DL4, IL27, CLEC4M, C8G, PLXNA3, LTBP2, RAF1, NUDT6, IL12A, NR1I2, PAK5, IL6R, ACO1, DKK1, PIK3CA, IL31RA, INSL4, CD22, FGF3, CCL4L2, TXK, LCN12, HLA-B, VAV1, PRKCA, SCGB3A1, RFXAP, IL2RA, SFTPD, SEMG1, TCF7L2, CGB3, IGL, GPR17, RBP5, IL19, S100A7A, MAPK1, GALR3, IL13RA2, FGFRL1, REG1A, FLT3, CMA1, OPRL1, CXCL11, PSME3, C5AR2, TNFRSF25, TLR7, INPP5D, NLRX1, GAST, CLEC11A, NRP2, NCR3, PYY, ICAM2, PSME1, GREM2, CD48, RBP7, FGFR1, CCN2, KIR3DL2, NCK1, MAPK3, IL1RN, IFNB1, NR1H3, TLR1, CYBB, DCD, HTR3A, VEGFB, ADAR, PLXNA4, CMTM2, FABP3, KIR3DL3, CCL16, CARD11, FABP12, SST, PRDX1, EDN3, MBL2, LOC102723407, DEFB130A, KIR2DL2, APOM, IRF7, IL3RA, UTS2B, LTF, IL23R, BMP8B, NFATC2, CST4, TMPRSS6, ACKR4, IKBKB, HTR3D, IL3, LCN2, CGB8, MPO, TAP2, CCL11, LYN, CIITA, AIMP1, NOX4, TG, BCL10, IL21R, ULBP3, TSHB, OAS1, KLRD1, MLN, AMBN, CCR8, PPP3R1, CCL4, VAV3, RORC, GNRHR, DEFB128, TYK2, FURIN, KITLG, BRD8, IFNE, RORB, CCL18, NR1H4, IL6ST, TMSB15B, APOBEC3C, BMP2, TNFSF11, REG3G, ENDOU, TGFBR2, IL11, DAXX, BPIFB2, MCHR1, GSK3B, RASGRP1, RAET1G, PDCD1, FLT1, ULBP1, TNFRSF10C, AVPR1B, S100A6, IL12RB1, TNC, CCL8, DUOX1, PTGFR, LHB, HGF, IL7R, SYK, LTB4R2, CGA, GDF6, FABP7, CRABP1, LCN10, IL24, C5AR1, PTGER4, MASP1, NTF3, S100A9, WNT5A, CXCL17, MCHR2, MUC4, CHP2, DEFB113, PLAAT4, KLRC4, PSMC2, TEK, MPL, FGF4, CD1A, PENK, CMTM5, PPP4C, PPP3CA, CYLD, GRAP2, SEMA6C, CLDN4, TNFRSF10A, A2M, KLKB1, FGF23, CSF2, OXT, TYROBP, PIK3CG, BPIFA2, AMELX, B2M, VEGFC, MC3R, LBP, CYSLTR2, BPIFA3, NR5A2, IFNG, ISG15, PSMD6, ESRRA, DCK, VIPR1, IL12RB2, DEFA1B, TNFRSF14, F2R, S1PR2, LIMS1, PIK3CB, S100A11, AREG, SPINK5, NCR2, NR4A3, IL13RA1, SAA1, LEFTY1, MIF, KDR, HSPA4, RARG, EDNRB, LIF, IL1R1, KNG1, ADIPOR2, IREB2, HMGB1, OLR1, PGR, BMPR2, PTH2R, PPP3CC, IL17RC, GDF1, CMTM7, NFYA, GCG, TSHR, TNFSF13B, BECN1, NFATC1, WFDC2, EED, IL20RA, DEFB132, ITGB2, HLA-G, IRF9, CCR9, CD1C, VGF, PIK3R1, IL36R, PDK1, AGTR1, INSL6, DEFB124, GPHB5, CRLF2, PSMC1, PDGFC, NOX1, LIFR, SDC4, HLA-DPA1, ANGPTL4, TRIM22, CRIM1, PTGER2, NR2F1, LPA, GNAI1, ANGPTL7, CHGA, HLA-C, RETN, IL22, IL23A, TNFRSF9, THRB, FAM3C, ACVR1B, CCR1, KIR2DL1, RAC3, PLA2G2A, ZC3HAV1L, HLA-F, S100A14, CBL, CCL21, SKIC2, IL18RAP, CSF3, RXRG, LCN9, TNFRSF13C, OBP2A, INSL5, INHBA, IL37, IL38, SLC29A3, ECPAS, LALBA, NMB, TFR2, CCR6, LOC102724971, PLAU, QRFP, DEFB134, LGR6, CXCL5, HRAS, CD1D, VCAM1, SOD1, IFNA5, FPR2, AP3B1, MAP3K14, FABP4, KLRK1, PSMD10, PLXND1, HTR3B, AKT1, TGFB3, INSL3, CSHL1, CD86, CX3CL1, CD40, PROC, NR3C2, TOR2A, CCR5, MYDGF, APOBEC3G, CALCB, F2RL1, SLC11A1, BMP4, DEFB129, NAMPT, NR4A1, GNRH1, IFITM1, TNFRSF19, FAS, PDF, MDK, DEFB130B, GMFG, OPRK1, CCK, FGF8, LTB4R, HTR3C, CTSB, NR3C1, AGRP, CTF1, IL9R, IL31, CX3CR1, CD79B, RFX5, IL27RA, VDR, ITGAV, RETNLB, KIR2DL3, AVPR2, IL10RB, IL11RA, BPIFB6, CGB5, HLA-A, OSM, CXCL13, C3, HTR1A, TNFRSF12A, CD1B, LCK, MUC5AC, TNFRSF13B, ANGPTL6, S100A10, HLA-DRA, BACH2, STC2, PSMC5, TAC1, CD70, TNFSF10, NRAS, PTGER1, S100A3, GMFB, FGF14, PI15, FGFR4, MC2R, CD79A, STING1, RABEP1, SH3BP2, IFNA2, PGC, GH1, SOS1, HRG, ACTG1, DEFB123, CCR3, IRF5, SERPIND1, HAMP, ORM1, DEFB127, APOD, GDF10, PDGFRA, BPHL, IGF1, HSP90AA1, EPPIN, CCL24, TBK1, CCL25, IFNA7, GBP2, TRPC4AP, ZYX, IL17D, HTR3E, XCR1, PRF1, IL1RAP, SHC1, SDC2, HTN1, PSMD5, NR0B1, IGF2, TRH, PTX3, BTK, IFNA16, DEFB118, GREM1, RBP2, IL17B, RFXANK, PAEP, IL22RA2, HSP90AB1, NRP1, IL33, CCL1, SYTL1, GPI, IFNA1, IL20RB, GPR33, RARB, IFNGR1, PTGER3, MTNR1B, GDF5, SEMA5B, GPR32, MICB, DEFB119, DHX58, S100A13, PPARG, GHSR, IFNA14, CD4, ZAP70, NR2E1, FGF6, ADRM1, SEMA3G, PLCG1, CCN3, PTH, IFNA13, TNFSF4, OSGIN1, SAA2, CSH1, TRHR, DEFB108B, OGN, CDK4, TRAF3, PGLYRP2, FYN, INSR, OPRM1, MICA, BRAF, SEMA7A, TNF, IL6, RARA, CXCR3, SORT1, RABEP2, BMP1, NCOR2, ACVRL1, ISG20, MX2, ANGPTL1, KLRC2, IL15, INHBE, NPPA, CDNF, TAFA4, C3AR1, JUN, SEMA6A, IRF1, THBS1, TGFB1, SEMA4C, IFNL3, LCNL1, DMBT1, NFYB, BPI, AVP, SEMA3C, CD81, NEO1, ANGPT1, INS-IGF2, GZMB, ULBP2, IL7, ROBO3, SEMA6B, GH2, TGFA, TNFRSF4, PAK2, BMP15, PTGDR2, PTK2B, PSMC4, GAL, IFNL1, EPGN, PROK2, HCST, NRG2, SLC22A17, HSPA1A, CCR4, CHUK, BID, DEFB131A, S100P, ESRRB, COLEC12, NOD2, GDNF, STAB2, BDNF, IL2, HSPA6, RNASE3, CR2, FAM3D, KLRC3, NPFF, KIR2DS3, TRIM27, PLAUR, NOX3, CCL28, PTH1R, BMP5, SEMA6D, PSMD1, CAT, HJV, FCGRT, ISG20L2, TMSB4Y, MANF, PSMD7, PSMB8, CMTM4, PMP2, GPHA2, TYMP, IL1R2, CCL27, PAK4, PGLYRP4, TMSB10, NR5A1, INHBC, NFKB1, SSTR1, HCK, PSMD3, PDGFD, BMP8A, NFYC, CD209, VIM, TNFRSF21, KL, TFRC, SCT, HLA-DPB1, CSF1, LTB, ADA2, LGR4, TLR2, SCG2, CER1, RXRB, CCL2, APOBEC3H, NGF, PSMC3, ANGPTL5, MAPK8, PDIA3, CTSE, BPIFB3, CCL3L1, RNASEL, C5, CD3D, LMBR1L, TXLNA, PIK3CD, NRG1, RXRA, FGFR2, CXCL14, FGF18, FCER1G, IL18, TNFRSF6B, CMTM1, CTSS, ITK, FGF10, MLNR, NR4A2, UCN3, GNLY, CALCA, S100A7, LEAP2, SERPINA3, ADCYAP1R1, TEC, NR1I3, MTNR1A, IL22RA1, PDGFA, CSPG5, PAK1, CELA1, HLA-DQA2, ABCC4, CD244, GHRL, JAG1, TGFBR1, TK2, IL10, DEFB104B, SCTR, ANOS1, DEFB103B, LTA, BMP3, NDRG1, BIRC5, ARRB1, CHIT1, FASLG, PLXNB2, CNTF, CCL7, IFNGR2, APOBEC3A, CCL26, PPARD, FGF2, IGK, CD1E, MET, MAP2K2, IL5, RAC1, RELB, AQP9, FGF21, DEFB116, FGF9, HDGF, FGF7, INS, ROBO2, BMPR1A, PRL, CSF1R, DEFB106B, APOBEC3F, LRSAM1, PTHLH, FSHR, CGB7, S100A12, SEMA4A, BST2, GHR, VIP, DEFB114, LTBP4, PDIA2, ADM2, TPM2, PI3, ESR2, PTH2, EGF, TNFSF9, BMP6, SEMA4F, IL17RD, ANGPT4, NMBR, HLA-DQB1, ANXA6, PTPN6, JAG2, SEMA4B, CRIPTO3, TNFRSF17, CREB1, RSAD2, S100Z, VAV2, GLP2R, CBLB, CTSG, TNFSF14, RBP4, CXCR5, NR2F2, PTGDS, PLTP, SEMA3E, MAP3K8, CSRP1, XCL1, CSF2RB, NPPB, CCR10, BMPR1B, S100A8, PSME2, CD8A, EBI3, POMC, NFATC3, HTN3, FGF16, GPER1, CD3G, AEN, SOS2, IKBKE, MAVS, AGER, DEFB104A, HBEGF, SEMA4D, EDNRA, TAFA5, PGRMC2, CTLA4, MASP2, CALCR, NTS, TNFAIP3, CCL3, SLIT2, PDGFRL, PTN, RAET1L, IL20, DEFB131B, VEGFA, KIR2DL5A, LILRB3, VTN, CCN1, TPT1, UCN, SEM1, LGMN, CBLC, CD40LG, FPR1, SFTPA2, PGLYRP3, CD28, IFNA6, CCL4L1, FCGR3B, NGFR, RORA, AR, AZGP1, NRTN, IL17RB, IFNA4, VEGFD, S100A1, GFAP, SHC4, DES, ALB, AGT, AMH, DDX17, EGFR, PRKCG, TAP1, NPPC, BPIFA1, CANX, DEFA4, HLA-DRB1, TNFRSF1B, DEFB112, FGFR3, PRLHR, HLA-DQA1, RXFP1, RLN1, KIR2DS5, CCR7, HSPA1L, LCN15, HLA-DRB4, TAPBPL, IL25, HLA-DRB5, LANCL1, IL10RA, HFE, AMHR2, CSH2, FABP6, NRG4

Column: fimmu-13-916934.nxml--Term_description
Caption: and presented in Figure 5 . The genes in each pathway were shown in **Table 2**  The genes in the immune-related pathwaysPhosphatidylinositol signaling systemTHY1;MMP9INPPL1MMP9TLR6Fc gamma R-mediated phagocytosisCD4HRH1
Genes (5): INPPL1, CD4, MMP9, TLR6, HRH1

Column: Table_8.xlsx-4786499b-2676-44ab-ab3e-8ef4569-IgAN-gary
Caption: which were positively correlated with CD in brown and green modules of CD ( **Supplementary Table 8**)  Click here for additional data file
Genes (513): ELN, TLR7, TMSB15B, CYBB, LEFTY1, S100A2, GNRHR, RABEP1, NR1H4, RBP4, KLRD1, PLAUR, MMP12, REG1A, ADM, TNFRSF17, IFNA4, TNF, NOX4, PGF, STAT3, KIR2DL3, IL10, NR2C2, MC1R, ELANE, HNF4G, ESRRG, INSL3, LILRB3, RASGRP3, CSF1R, NR3C2, CCL3, INHA, IL4, PIK3CG, TAP1, LIFR, S100A7, CCR1, ADIPOR2, CST4, F2R, IFNA5, APOBEC3A, IL20RA, IL1A, RLN1, AGTR1, TUBB3, SDC3, VDR, CCR5, ACTA1, GNAI1, GFAP, IKBKE, GPI, IFNA21, IKBKG, CD14, FABP7, CD320, TNFRSF1A, GPR17, TAC1, SP1, PTK2, PSPN, CD40, MC2R, FGF1, TG, CXCL1, CXCL10, HMGB1, KLKB1, IRF5, VEGFB, HBEGF, PPARD, TGFBR3, ITGAV, OBP2B, IFNA13, IL33, PSMD1, IL18R1, CXCL6, AEN, PTN, CD81, ACKR3, IRF7, LMBR1L, IFNA14, CRABP2, KDR, PDGFA, CAT, TNFSF14, RFX5, IL5, HTN1, CACYBP, NR5A1, ULBP2, PSMD5, CXCR5, RSAD2, LTBR, APOD, NLRX1, ECPAS, GHSR, CHP2, LTB4R, OLR1, HRAS, CRH, WNT5A, HLA-B, CD22, DEFA4, HLA-DRB4, GBP2, EREG, ACO1, ZYX, HSPA2, SH2D1A, CSF3R, CAMP, COLEC12, RORC, HLA-G, IL12RB2, S100A13, PAK3, CD1C, CXCR3, IL27RA, NR0B1, IL12B, UBXN1, TAP2, PI15, PGRMC2, SDC1, RNASE3, CCL24, PRDX2, TNFSF10, PGLYRP4, IGF1, CMA1, CRHR2, CCR4, ADA2, S100A12, BPI, CDK4, S100P, ABCC4, PDGFC, TNFSF9, LTF, BPHL, IFNAR2, FABP2, SLC29A3, BID, RXRG, SOCS1, MAVS, NEO1, PTAFR, TGFB1, NR1I3, INSL5, HLA-DPB1, RXRB, APOM, INSR, MICA, APOBEC3C, IL18, DEFA1, PPBP, PTPN11, IFNAR1, IL1R2, CTSE, FGF13, GKN1, CLCF1, FSHB, SLC22A17, FGF4, TGFBR1, SEMA4C, TNFRSF25, TNFSF15, IL1RN, LBP, GDF3, ACKR2, LEFTY2, KIR3DL3, FYN, MET, CD72, HLA-C, THRA, IL7, TKFC, NPFF, RFXAP, PPY, MARCO, PSMD6, LIMS1, SPAG11A, KIR2DL5A, KIR2DL1, FGFR1, CRIM1, MIA, HLA-DOB, TLR3, ITGB2, DEFB1, PLA2G2A, DAXX, IL36G, PLAU, TNFSF12, CD86, LIF, C3AR1, TNFRSF10B, LECT2, GALR2, NPPC, NPR3, ENG, SSTR2, TNFRSF12A, PLXNA3, CYSLTR1, VTN, PDK1, CNTF, TNC, ANGPTL2, ADIPOR1, JUND, CD1E, IL3, PTPN6, GRN, CD4, BMP6, MCHR1, TAPBPL, THRB, TGFB3, TINAGL1, SEMA4D, DEFB126, SEM1, CTLA4, KIR3DL2, CCR9, PIK3R5, DEFA5, PAK1, CRIPTO, STC2, IL12RB1, MMP9, AGRP, PDGFD, IL36R, FABP5, IL2RB, MAPK3, IL12A, BMP8A, NR4A2, PRF1, PSMC1, IKBKB, CD3E, DEFA6, S100A14, ORM1, PTHLH, MSR1, SHC1, BTC, INHBC, LALBA, GIPR, S100A9, AVPR1B, ANGPTL7, CALR, CD8A, GCGR, CCL2, VEGFD, HSPA4, PMP2, IL1R1, TNFRSF8, ACTG1, PPP3CC, RAC2, HDGFL3, ANOS1, GHRH, KLRC4, MAPK8, EPOR, OXTR, CCN1, COLEC10, ECD, ARAF, TNFRSF14, PDF, KIR3DL1, NPPB, DUOX1, OSM, KLRC3, ESM1, HTR3B, KRAS, RETN, SCTR, LTBP1, FABP4, FSHR, FLT3, GDF5, IL6R, S100A5, BACH2, IRF3, GHR, IL22RA1, FGF12, IL3RA, NEDD4, KIR2DS5, CD48, PTH2R, LAT, TNFSF8, CXCL2, SORT1, CR2, CCL13, IL4R, TSHB, CCL25, FLT3LG, GNLY, OBP2A, CXCR1, APOBEC3G, CX3CL1, MAPK1, HCK, CLEC4M, IL16, FGF7, ROBO1, CCL16, HSP90AB1, TPT1, TNFRSF21, S100A8, BDNF, LCN2, PTH1R, SKIC2, RNASE2, ACVR2B, CCR8, SEPTIN7, RBP1, TRIM27, C5, ARRB1, S100B, HRG, NR2C1, CHP1, LCK, IL13, A2M, TRHR, CCN2, ISG20L2, FGR, AZGP1, MUC4, CD1A, CSF2RA, SEMA3C, ANGPTL3, IFNA16, CSH1, SEMA4A, KIR2DS3, IL18RAP, GALR3, NENF, NR1D2, EGF, IL9, BMPR1A, CCR10, PIK3CB, PIK3R1, CALCRL, HMOX1, IGK, TNFRSF11A, PTX3, CBLB, NDRG1, PLCG2, TNFRSF9, C5AR2, IDO1, PLXNB2, PI3, PAK6, XCL1, LGMN, FABP3, CD79A, PTGER3, NOX5, IL24, PF4V1, IL17RB, SOS1, CKLF, SDC4, TRPC4AP, IGF2R, S100A3, SEMG2, ZC3HAV1, CXCL9, IFNA10, CXCL3, LGR4, IFNA17, TLR4, BMP10, AKT1, KL, RELB, TLR8, PF4, GLP1R, MSTN, SFTPD, AZU1, IL13RA1, CXCR6, LTBP2, KIR2DL2, FGF16, HLA-DQA1, TK2, MX2, SEMA3G, EDNRA, SPINK5, KIR2DL4, PDGFRB, GREM2, MC4R, AIMP1, OPRD1, TNFAIP3, AR, B2M, IFNG, IL6, APOBEC3F, ESR2, IL36RN, ERAP2, KLRC1, CER1, LPA, IL11RA, CTSL, PPARA, ARG2, PSMD10, FCGRT, PSME3, VIP

Column: Table_8.xlsx-4786499b-2676-44ab-ab3e-8ef4569-UC-turquoise_black
Caption: which were positively correlated with CD in brown and green modules of CD ( **Supplementary Table 8**)  Click here for additional data file
Genes (321): GDF2, HNF4A, GDNF, GRK2, NRG1, ANOS1, RNASE7, NR4A3, MIF, RXRA, GAST, MAP3K8, SEMA3B, PSMD10, TRIM27, FABP5, PSMB8, AQP9, JAK2, IL26, HLA-B, TNFRSF10B, TLR8, SEMA4D, OXT, NOX3, FGF10, C5, SPINK5, IGF2R, PCSK2, VEGFB, NUDT6, PCSK1, XCR1, IFNA4, RAF1, ITGB2, CD1B, IL13RA1, PLXNB2, THBS1, NFAT5, PAK1, LTBR, NLRX1, IL13, RXRB, LAT, DEFB135, SH2D1A, PDF, IL1RAP, KL, FGF14, HTR3B, NR4A1, NMB, TSHB, NDRG1, IFNA5, BPHL, APOBEC3H, ACVR1B, TLR4, CSH2, OGFR, SLURP1, KLRK1, DEFB115, NRTN, OSGIN1, CCL15, CD3D, NOX1, NRG2, CORT, IL17RA, HCST, ZYX, BTK, CD320, LCP2, CD14, BCL3, IKBKG, AVPR1A, LECT2, RARA, GDF3, IL12RB1, PSMD11, NPPC, CXCR1, PSMC4, BMP8A, GHR, LYN, TNFSF18, VAV1, TK2, CCL3, TMSB10, GREM1, SKIC2, S100A13, CALR, PPARG, LACRT, PSMD8, FGFR4, BID, SFTPA2, NENF, HTR3D, AVP, IL1A, RAC1, UCN2, AR, RASGRP1, HDGFL3, TRPC4AP, IGF2, DEFB136, TYMP, CRLF3, PIK3CD, LCN8, SLC40A1, NR2E3, NR5A2, OGN, SLC11A1, CRH, CGB7, GDF15, S100A10, NDP, IFNGR1, FGF1, GDF6, CCL4L2, DMBT1, DEFB121, IGF1R, SEMA3C, GH2, FGA, TYK2, JUND, KRAS, GALR2, FGR, NR1H2, TNFRSF8, GRN, BLNK, NFATC2, TNFRSF1B, HLA-E, TMSB15B, CSF2RB, CSF3R, SEMA4B, TNFRSF1A, CXCR3, SEMA4A, RXFP2, ANGPT1, LRSAM1, GPHA2, SRC, CCL3L3, BRD8, APOBEC3G, FSHR, PRDX1, GCGR, IL22, PROCR, SORT1, RHOA, PTGS2, IL6R, PSMC6, IL32, VIM, PSMD14, CD8A, AKT3, MANF, CLCF1, HSPA1B, CMTM6, PSMC2, CTSS, PPP3R2, FGF8, S100A3, CXCL16, CHUK, FOS, CYBB, RORA, BECN1, SPAG11B, JAG1, OPRK1, GAL, NOD2, IL25, PSME2, S100A14, PSMD7, ESRRA, GDF11, BMP2, FGF9, PLCG2, SYK, INS-IGF2, ANGPTL2, CACYBP, IL13RA2, S100B, AMHR2, IL4R, ISG20, PIK3R1, NR2C2, OPRL1, CCL4, CD3E, TNFAIP3, SAA1, CMTM4, SOS2, ACKR4, EED, CBL, UNC93B1, PTGER3, CD1D, SPAG11A, PIK3CB, HTN1, OSTN, NTS, IL17B, MBL2, PIK3R5, MC3R, PDGFB, AREG, IFNAR1, PLAAT4, KLRC2, DEFB131A, CD70, JAK1, KLRC1, TACR1, SLIT2, NFYC, SOD1, CCN2, NFYA, UTS2, BPIFA3, LCN6, FSHB, CCR10, SEM1, AKT1, FCGRT, BST2, PTK2B, TGFBR2, SAA2, IREB2, TNFRSF4, C5AR1, ULBP2, CYSLTR2, RAET1G, RARB, PRKCB, APOBEC3F, MYDGF, RAC2, GPER1, CD8B, SH3BP2, HCK, ARRB1, NCR3, CELA1, SBDS, TLR2, NEDD4, CD3G, KLRC4, IFNA17, KNG1, PLXNC1, PSMC3, ROBO1, VAV3, NFATC4, PSMC5, BPIFC, IFNAR2, PGRMC2, PIK3CG, CD48, NR0B2, CXCR6, ACTG1, NCK1, TCHHL1

Column: Table_8.xlsx-4786499b-2676-44ab-ab3e-8ef4569-CD-brown_green
Caption: which were positively correlated with CD in brown and green modules of CD ( **Supplementary Table 8**)  Click here for additional data file
Genes (160): NUDT6, CRP, IL5RA, ERAP1, KRAS, RAF1, TRIM27, TMSB10, LEAP2, ITGAV, CTSL, IREB2, CD1D, KIR2DL1, NR2C2, ITGB2, GDF15, TRIM5, PIK3CG, CYBB, ISG15, SHC1, ISG20L2, NOD2, PSMB8, SEMG1, SHC2, PSMC3, CCL3L1, SEMA6B, CSRP1, RHOA, KIR3DL1, IRF9, DEFB116, NDRG1, SEMA4D, ADA2, AP3B1, TNFRSF14, IL16, GMFB, CRLF3, IL25, CXCL2, RAC2, ZC3HAV1, INPP5D, BTK, CCL4L2, PIK3CA, CANX, IRF3, SEM1, BRD8, GNRH1, TYK2, PSMD2, IRF1, CALCRL, GRK2, HLA-G, NENF, FGF11, PAK4, LYN, NMB, VAV1, PIK3R5, PLXNB2, GLP2R, EIF2AK2, PIK3CB, PRKCB, CCL3L3, TRPC4AP, TAP1, SEMA6C, EDN1, TNC, NRP1, TRIM22, VIM, FGR, BECN1, SKIC2, NR1H3, AMH, HSPA1B, FABP5, TGFBR1, CREB1, PSME3, NFKB1, CLEC11A, DAXX, PML, CSF1R, TNFSF8, GBP2, KIR2DL4, ACTG1, CALR, FLT3, CCL3, AKT2, TBK1, JAK1, SEMA3E, NFAT5, MIF, PGF, APOM, CSK, MX2, HSPA1L, DHX58, HCST, MAVS, MCHR2, BST2, TGFBR2, HLA-B, IFNL1, UTS2, IL17RD, AKT1, LRSAM1, BMPR1B, RXRB, CMTM7, NEDD4, MANF, ADIPOR2, TAP2, HBEGF, NFYA, PRDX1, ADAR, TNFRSF1B, IKBKB, STAT1, SYK, LCNL1, CASP3, APOBEC3C, S100A10, GNRHR, FABP4, TAPBPL, GRAP2, PSMD8, MC1R, INSL3, PLCG2, IL4R, TNFAIP3, ISG20, PRDX2, KIR3DL3

Column: Table_4.xlsx-AUC_in_IgAN-Tag; Table_4.xlsx-AUC_in_IBD-Index
Caption: diagnostic biomarkers in blood since their AUC in IgAN and IBD were both≥0.8 ( **Supplementary Table 4**)  Click here for additional data file
Genes (64): TRIM31, TMEM243, CCDC6, INPPL1, SQSTM1, EDC4, TRPC4AP, PRKRA, ST3GAL5, SLC10A3, KCND2, PIP5K1B, SRY, COQ8B, RETSAT, ACTR1A, SLC26A2, HRH1, C11orf58, LRP3, SMUG1, THY1, DYSF, MEX3C, ACAD10, LIMD1, MVP, SND1, CD4, MEF2D, EPN1, UTP11, KNL1, NSUN7, TCOF1, ARHGAP11A, SPATA2, CST8, QTGAL, IP6K1, USB1, SKAP1, AFG3L2, EPM2AIP1, PDXK, APOL2, SEPTIN7, MMP9, CBL, MARCKSL1, SREBF1, RTF2, TLR6, MRPL41, MICU2, DFFA, CLCC1, CDK2AP1, COL7A1, ADGRG3, SIRPB1, COG4, NBEAL2, SIDT2
